Paper: PMC7378909
Source: Rummagene, which extracts columns of genes from supplementary tables. Genes are given as human symbols even where the study used another organism, and not in the table's order.

Column: jcav11p4965.nxml--A_The_top_10_mutated_genes_in_LUAD_samples_with_different_tumor_stages
Caption: COL5A3, were significantly correlated with survival among the 9 immune-related DEGs in LUSC (Table **4**)  Immune-related DEGs correlated with survivalGene nameLYPD3PLK1RRM2PLOD2KIF11EXO1SPOCK1PTPRNGTSE1PRC1CDC6EGLN3FAM72DFOXM1CYP4A11FAM64ANEK2CDC25ATTKARHGAP11ACA10ORC1NCAPG
Genes (12): CSMD3, FLG, KMT2D, KRAS, LRP1B, MUC16, RYR2, SYNE1, TP53, TTN, USH2A, ZFHX4

Column: jcav11p4965.nxml--Unnamed_2
Genes (12): CDH10, CSMD3, KRAS, LRP1B, MUC16, RYR2, SPTA1, SYNE1, TP53, TTN, USH2A, ZFHX4

Column: jcav11p4965.nxml--Unnamed_4
Genes (13): COL11A1, CSMD3, FLG, KRAS, LRP1B, MUC16, NAV3, RYR2, SYNE1, TP53, TTN, USH2A, XIRP2

Column: jcav11p4965.nxml--Unnamed_6
Genes (16): ADGRL3, CSMD3, CUBN, KEAP1, KRAS, LRP1B, MUC16, PCDH15, RP1L1, RYR2, RYR3, SPTA1, SYNE1, TP53, TTN, ZFHX4

Column: jcav11p4965.nxml--LUAD
Genes (23): ARHGAP11A, CA10, CDC25A, CDC6, CYP4A11, EGLN3, EXO1, FOXM1, GTSE1, KIF11, LYPD3, NCAPG, NEK2, ORC1, PIMREG, PLK1, PLOD2, PRC1, PTPRN, RRM2, RUMY4, SPOCK1, TTK
